Paper: PMC6895744
Source: Rummagene, which extracts columns of genes from supplementary tables. Genes are given as human symbols even where the study used another organism, and not in the table's order.

Column: main.nxml--Unnamed_0
Caption: an in vitro induction by these three canine mesenchymal stem cells were summarized in **Table 1**  Stemness and surface marker expression of canine mesenchymal stem cellsSTRO-1NanogOCT4Sox2CD8CD4CD9CD11bCD14CD29CD34CD44CD45CD73CD90CD105CD146
Genes (12): CD8A, THY1, CD34, NT5E, CD9, CD44, PTPRC, MCAM, CD4, POU5F1, ITGB1, CD14
